Paper: PMC12505496
Gene lists read by software from the paper's tables and supplementary files (Rummagene). Names were converted to human gene symbols, whatever the organism studied; row order is not kept.

Column: fchem-13-1630283.nxml-TABLE_2-Node
Genes (20): ABL1 ALB ATM BCL2 CASP3 EGFR ESR1 GSK3B HSP90AA1 HSP90AB1 MAPK1 MAPK3 MDM2 MMP9 MTOR NFKB1 PARP1 PPARG SRC TNF

Column: Table1.docx-0-Proteins
Genes (19): ALB ATM BCL2 CASP3 EGFR ESR1 GSK3B HSP90AA1 HSP90AB1 MAPK1 MAPK3 MDM2 MMP9 MTOR NFKB1 PARP1 PPARG SRC TNF
